Paper: PMC11818708
Source: Rummagene, which extracts columns of genes from supplementary tables. Genes are given as human symbols even where the study used another organism, and not in the table's order.

Column: ijms-26-01243.nxml-Table_1-GeneSymbol
Genes (6): DNMT1, DNMT3A, ACTB, FOLH1, DNMT3B, TBP
